Source: Rummagene, which extracts columns of genes from supplementary tables. Genes are given as human symbols even where the study used another organism, and not in the table's order.

Genes (118): AFAP1, AHNAK2, AK1, AK3, AKR1B1, AKR1C1, ALB, ALDOA, AMOTL1, ANP32E, APLP2, APOL2, APP, ARHGEF2, ARL2BP, ASF1B, ATP2A2, ATP6V0C, ATXN2, BRAT1, CALM1, CDH3, CDKN2A, CFL1, CKB, CSTB, CYB5B, CYP1B1, DDX10, DST, ECE1, EDIL3, EEF2, EGFR, EIF4A3, ENO1, EPHA2, ERCC1, FDXR, FKBP3, FNDC3B, GLS, GPHN, GRN, HEXIM1, HK2, HMGCS1, HMOX1, HSP90B1, HSPA5, HSPB1, IDH1, IFIT1, ITGA3, ITPR2, KRT1, KRT10, KRT2, LAMB3, LGALS1, LIMCH1, MAN2A1, MARCKSL1, MTCL1, MVP, MX1, MYD88, MYH7, NAP1L1, NUB1, NUMA1, OAS3, OSMR, PBXIP1, PDCD4, PDIA4, PDLIM5, PDPK1, PDSS1, PGAM1, PIP4K2C, PLEKHG4B, PPIA, PPP2R5D, PRDX1, PRIM2, PRORP, PSAP, PSAT1, PSMA5, PTBP1, PTGR1, PTOV1, PUM3, RIC8A, RPL12, RPL23A, RPL32, RPL37A, RRS1, S100A11, SRRT, STAT2, STT3A, SYNGR2, TECPR2, TIMELESS, TNFAIP2, TOMM40, TP53, TRIM28, TRIP12, UBE4B, VAT1, WDR1, WDR70, WWP2, XRCC1
Column: BMRI2017-8050313.nxml--Gene
Caption: 70 were upregulated and 49 were downregulated. These differentially expressed proteins are summarized in **Table 1**  Differentially expressed proteins detected by iTRAQ after being treated with JDF12 in DU145 cellsPDSS1PLEKHG4BPTGR1IFIT1ALBPSAPPDCD4MX1LGALS1NAP1L1PGAM1MYH7ATP2A2MARCKSL1BRAT1NUB1TNFAIP2VAT1EIF4A3PBXIP1AK3CSTBCKBPPIASTAT2HSP90B1BART1ANP32EHMGCS1AK1APOL2RPL23ANUMA1PSMA5CFL1AMOTL1PIP4K2CGRNHSPB1HSPA5FDXRHEXIM1S100A11AKR1C1TRIM28AHNAK2ASF1BIDH1TOMM40ATP6V0CENO1FKBP3TP53OAS3STT3ATIMELESSPPP2R5DMVPWDR1ALDOAHMOX1CYP1B1CALM1PRDX1PDIA4CDH3AKR1B1RPL12SRRTMYD88KRT10UBE4BPOTEKPPTBP1HK2FNDC3BKRT2KRT1EDIL3GPHNRPL32SYNGR2APPTRIP12EPHA2XRCC1MTCL1DDX10RPL37AWDR70EGFRAFAP1CYB5BTECPR2GLSCDKN2AOSMRERCC1KIAA0391RIC8APSAT1DSTLAMB3LIMCH1WWP2EEF2ECE1ITPR2PDPK1ARHGEF2ITGA3APLP2RRS1PUM3ATXN2MAN2A1PDLIM5PRIM2PTOV1

Paper: PMC5661095
